Paper: PMC7868975
Gene lists read by software from the paper's tables and supplementary files (Rummagene). Names were converted to human gene symbols, whatever the organism studied; row order is not kept.

Column: PBI-19-230.nxml--Animal
Caption: resection machinery of MMEJ are largely shared with those of HR (Sfeir and Symington, 20**1**)  The major MMEJ‐associated proteins among yeast, animal and Arabidopsis summarized in this reviewPARP1SIRT6MRE11RAD50NBS1CtIPEXO1RPA1RPA2RPA3RAD52FEN1ERCC1XFPPolλPolQLIG3LIG1
Genes (13): SIRT6, ERCC1, RAD52, RPA1, EXO1, LIG1, PARP1, LIG3, RPA3, MRE11, RPA2, RAD50, FEN1
